Paper: PMC12663926 (part 2 of 8)
Gene lists read by software from the paper's tables and supplementary files (Rummagene). Names were converted to human gene symbols, whatever the organism studied; row order is not kept.

Column: NIHMS2135134-supplement-supplemental_dataset_6.xlsx-Dataset_S6-Unnamed_7
Genes (348): ABCC11, ACO1, ADAMTS14, ADAMTS6, ADAMTS7, ADAR, ADGRF4, AGAP2, AIM2, ALOXE3, ALPP, ANGPTL2, ANGPTL4, ANKFN1, APOBEC3G, APOD, APOL1, APOL2, APOL6, AQP5, ARG2, ARHGAP15, ARID3A, ARL17A, ARTN, ARVCF, ATOH8, B2M, B3GNT3, BATF2, BCL2L14, BIK, BMF, BMP2, BST2, BTC, C19orf73, C1QL3, C3AR1, CACNA1H, CASTOR1, CATSPERT, CCDC194, CCDC3, CCN5, CCR1, CCR3, CD24, CD302, CDH3, CDKN1A, CFB, CGN, CHMP4C, CHRNA1, CIMAP1B, CITED4, CLDN2, CLEC2B, CLMB, CLTRN, CMPK2, CPAMD8, CSF3, CSPG5, CTSL, CTSS, CXCL1, CXCL10, CXCL11, CXCL16, CYP2J2, CYTH4, DBH, DDIT3, DDO, DDX60, DDX60L, DHRS2, DHX58, DMKN, DNER, DOCK10, DSCAM, DTX3L, EFR3B, EGR1, EIF2AK2, ENPP3, ENTPD3, EPCAM, EPHA4, EPHB6, EPPK1, EPSTI1, ETV7, EXOC3L1, F2RL3, FAM110B, FAXDC2, FBXO32, FBXO6, FCGBP, FGF1, FGF13, FITM2, FLG, FLT1, FOSB, FUT1, GBP1, GBP4, GBP5, GDF15, GMPR, GPR132, GPR158, GPRIN2, GRIN2D, GYG2, H2AC6, H2BC5, H3C10, HAPLN3, HELZ2, HERC5, HERC6, HES4, HES7, HKDC1, HLA-A, HLA-B, HLA-C, HLA-E, HLA-F, HMCN1, HSD3B1, HSH2D, HTR1D, HVCN1, ID1, IDO1, IFI16, IFI27, IFI35, IFI44, IFI44L, IFI6, IFIH1, IFIT1, IFIT2, IFIT3, IFIT5, IFITM1, IFITM3, IGFBP6, IL1A, IL22RA1, INSC, IPCEF1, IRF7, IRF9, ISG15, ISG20, ISM1, ITGA10, ITGA5, ITGB8, JUNB, KCNK6, KCP, KIAA0040, KLF8, KRTAP2-3, KYNU, LAMC2, LAMP3, LAP3, LCP1, LGALS12, LGALS3BP, LGALS9, LIMCH1, LMF1, LMO2, LOC102724428, LRRC15, LRRN4, LURAP1L, LY6E, LY6G5B, LYPD6B, MACC1, MAPT, MDK, MEX3A, MMP13, MT-ATP6, MT-CO3, MUC4, MUC5B, MX1, MX2, MYD88, MYH16, N4BP1, NCAM2, NCF2, NCOR2, NEGR1, NLRC5, NMI, NOD2, NR1D1, NRG2, OAS1, OAS2, OAS3, OASL, PADI3, PAPPA2, PARP10, PARP12, PARP14, PARP9, PATL2, PCSK9, PDE2A, PDE7B, PDGFB, PDZD2, PHF11, PIK3AP1, PKIB, PLA2G4C, PLAAT5, PLEKHS1, PLSCR1, PLXNB1, PML, PNPT1, POU2F3, PPFIA3, PPM1K, PREX1, PRR11, PRSS16, PRSS2, PRSS3, PSMB8, PSMB9, PSORS1C1, PTGFRN, PTGS2, PTPRR, QPCT, RAB11FIP4, RASGEF1A, RASGRP3, RCOR2, REC8, RGS2, RHOB, RIGI, RNF144A, RNF213, RRAD, RSAD2, RTP4, S1PR2, SAA1, SAMD9, SAMD9L, SAMHD1, SCN2A, SECTM1, SELL, SEMA3A, SERPINA5, SERPINB9, SERPINE1, SERPINI1, SESN3, SHFL, SHISA5, SIDT1, SLC15A3, SLC16A8, SLC1A7, SLC30A10, SLC7A7, SMTNL1, SOX4, SP100, SP110, SPHK1, SPINT1, SPN, SPNS2, ST14, STAT1, STAT2, STC1, SYCP2, SYT2, TAP1, TDRD7, TENT5A, TGFBI, THEMIS2, TIPE1, TLDC2, TLR3, TMEM140, TMEM144, TMEM170B, TMEM62, TNFAIP3, TNFRSF10D, TNFSF13B, TNFSF4, TPD52L1, TPM1, TRANK1, TRIB1, TRIM14, TRIM21, TRIM38, TRIM5, TRIM69, TRPV6, TUBA3D, TXNIP, TYMP, UBA7, UBE2L6, UCP2, UNC93B1, VEGFA, VWA3B, WT1, XAF1, XG, ZBP1, ZCCHC2, ZFPM2, ZNF165, ZNFX1

Column: NIHMS2135134-supplement-supplemental_dataset_6.xlsx-Dataset_S6-Unnamed_10
Genes (368): ABAT, ACOX2, ADA, ADAMTS10, ADAMTS3, ADAMTS4, ADRA2A, AGT, AKAP12, ALDH1A3, ALPL, ANGPT1, ANK1, ANKRD1, ANKRD2, ANXA3, AOC1, AOPEP, AQP3, ARHGAP15, ARHGEF37, ASB13, ASTL, ATAD3C, ATP1B1, ATP2A3, ATXN1, BATF2, BBOX1, BCAN, BCAS1, BCL2, BCL3, BCO2, BFSP1, BMPER, BMPR1B, BRINP1, BTG2, C1orf116, C2CD4A, C3, C4A, C4B, C4BPA, CA13, CABP7, CALCR, CAPN13, CAPN5, CATSPERB, CCDC85A, CCL28, CCM2L, CCN5, CD38, CDC42EP3, CDH10, CDYL2, CEACAM1, CEACAM6, CEBPD, CHI3L1, CHRD, CHSY3, CIITA, CIROZ, CKMT2, CLCNKA, CLDN8, CLGN, CLU, CNTN3, CNTNAP3, COL27A1, COL9A2, CORO2A, CP, CRH, CRYAB, CSF3R, CXCR4, CYP1B1, CYP27A1, CYP2B6, DCC, DENND3, DIO1, DLG2, DLL1, DLX3, DNAH5, DNAJC5B, DTX3L, EGLN3, EPB41L3, EPB41L4A, EPHA10, EPHA6, EPHA8, EPHB6, EPS8L3, ERFL, ERRFI1, ETV7, F12, F7, FAIM2, FAM184B, FBP1, FGA, FGB, FGFBP2, FGG, FHL2, FIBCD1, FLT1, FOSB, FOXJ1, FRY, FYB2, GABRQ, GALNT6, GARIN1A, GATA4, GDPD1, GJA1, GJA5, GNMT, GPER1, GPR132, GPR37L1, GPR68, GRHL3, GRIK4, GSDMC, H2AC13, HDAC4, HELB, HEPHL1, HMCN2, HMGCLL1, HMGCS2, HPGD, HS3ST3B1, HS6ST3, HSD11B2, ICAM1, ICAM5, ID1, ID3, IFI35, IFITM1, IFITM2, IGFBP5, IL13RA1, IL16, IL17REL, INHBE, INSYN1, ISG20, ITGAL, ITGB6, JAK1, JUNB, KCNB1, KCNE4, KCNJ11, KCNK3, KCNK5, KCNMA1, KCNQ2, KIF12, KLF8, KLK8, KMO, KNDC1, KRT13, KRT15, KRT16, KRT23, KRT4, KRT86, KRTAP3-1, L3MBTL3, LAT2, LBP, LDLRAD4, LGALS12, LHFPL6, LINGO1, LPAR6, LRG1, LRP2, LSMEM2, LY6E, MAP2, MAP6D1, MCAM, MECOM, MEX3B, MTHFS, MUC5B, MUCL1, MYRIP, MYT1, NAMPT, NCKAP5, NDRG1, NEDD9, NKAIN1, NMNAT2, NOSTRIN, NPR1, NR5A2, NRG4, NRGN, NTN4, OLR1, OPRD1, OSMR, OTOR, P3H2, PALM3, PAMR1, PAPSS2, PCDH19, PCDHB12, PCP4, PFN2, PGGHG, PHACTR1, PHLDB2, PLAAT4, PLAC8, PLCL1, PLEKHG4B, PLEKHS1, PLLP, PLPP4, PLPPR3, PLXDC2, PMEPA1, PNRC1, POF1B, PPP1R1A, PPP1R1B, PPP1R3C, PREX1, PROM1, PRTN3, PSMB8, PSMB9, PTGES, PYGL, RAB27A, RAB31, RANBP3L, RBP4, RCAN1, RDH16, RGL1, RGS16, RIMS4, RNF122, RNF222, RNF223, ROM1, S100A9, S100P, SACK1A, SASH1, SATB1, SCGB3A1, SCIN, SCN1B, SCUBE2, SDC2, SEC14L2, SECTM1, SEMA3G, SERPINA11, SERPINA3, SERPINI1, SFTPA2, SGK1, SH3TC2, SHISA2, SHISA9, SHROOM1, SLC34A2, SLC35F6, SLC47A1, SLC5A1, SLC6A14, SLC6A3, SLC7A2, SLITRK6, SLPI, SMPD3, SNAI1, SOD3, SOWAHB, SPATC1, SPINK4, SPINK5, SPTBN5, SRARP, SRGAP3, SSTR2, ST3GAL1, ST3GAL5, ST6GAL1, ST8SIA1, ST8SIA6, STAT5A, STEAP4, STOM, SULF1, SUSD2, SYBU, SYCP3, SYN1, SYT12, TBC1D2, TBC1D8, TC2N, TENM3, TFF1, TGFB2, THPO, TINAGL1, TLR6, TMC5, TMEM121, TMEM139, TMEM270, TMEM278, TMEM45B, TMEM52B, TMTC2, TNFRSF18, TNFSF10, TNFSF14, TNNC1, TP63, TPRG1, TRIM17, TRIM9, TRPM8, TSKU, TSPOAP1, TUBB2B, UBE2L6, UNC13A, UNC5C, UPK3B, VGLL1, VTCN1, VWA5A, WT1, XAGE2, XKR7, XYLT1, ZBTB16, ZIC5, ZNF488, ZNF750

Column: NIHMS2135134-supplement-supplemental_dataset_6.xlsx-Dataset_S6-Unnamed_17
Genes (369): ABAT, ACOX2, ADA, ADAMTS10, ADAMTS3, ADAMTS4, ADRA2A, AGT, AKAP12, ALDH1A3, ALPL, ANGPT1, ANK1, ANKRD1, ANKRD2, ANXA3, AOC1, AOPEP, AQP3, ARHGAP15, ARHGEF37, ASB13, ASTL, ATAD3C, ATP1B1, ATP2A3, ATXN1, BATF2, BBOX1, BCAN, BCAS1, BCL2, BCL3, BCO2, BFSP1, BMPER, BMPR1B, BRINP1, BTG2, C1orf116, C2CD4A, C3, C4A, C4B, C4BPA, CA13, CABP7, CALCR, CAPN13, CAPN5, CATSPERB, CCDC85A, CCL28, CCM2L, CCN5, CD38, CDC42EP3, CDH10, CDYL2, CEACAM1, CEACAM6, CEBPD, CHI3L1, CHRD, CHSY3, CIITA, CIROZ, CKMT2, CLCNKA, CLDN8, CLGN, CLU, CNTN3, CNTNAP3, COL27A1, COL9A2, CORO2A, CP, CRH, CRYAB, CSF3R, CXCR4, CYP1B1, CYP27A1, CYP2B6, DCC, DENND3, DIO1, DLG2, DLL1, DLX3, DNAH5, DNAJC5B, DTX3L, EGLN3, EPB41L3, EPB41L4A, EPHA10, EPHA6, EPHA8, EPHB6, EPS8L3, ERFL, ERRFI1, ETV7, F12, F7, FAIM2, FAM184B, FBP1, FGA, FGB, FGFBP2, FGG, FHL2, FIBCD1, FLT1, FOSB, FOXJ1, FRY, FYB2, GABRQ, GALNT6, GARIN1A, GATA4, GDPD1, GJA1, GJA5, GNMT, GPER1, GPR132, GPR37L1, GPR68, GRHL3, GRIK4, GSDMC, H2AC13, HDAC4, HELB, HEPHL1, HMCN2, HMGCLL1, HMGCS2, HPGD, HS3ST3B1, HS6ST3, HSD11B2, ICAM1, ICAM5, ID1, ID3, IFI35, IFITM1, IFITM2, IGFBP5, IL13RA1, IL16, IL17REL, INHBE, INSYN1, ISG20, ITGAL, ITGB6, JAK1, JUNB, KCNB1, KCNE4, KCNJ11, KCNK3, KCNK5, KCNMA1, KCNQ2, KIF12, KLF8, KLK8, KMO, KNDC1, KRT13, KRT15, KRT16, KRT23, KRT4, KRT86, KRTAP3-1, L3MBTL3, LAT2, LBP, LDLRAD4, LGALS12, LHFPL6, LINGO1, LPAR6, LRG1, LRP2, LSMEM2, LY6E, MAP2, MAP6D1, MCAM, MECOM, MEX3B, MTHFS, MUC5B, MUCL1, MYRIP, MYT1, NAMPT, NCKAP5, NDRG1, NEDD9, NKAIN1, NMNAT2, NOSTRIN, NOX5, NPR1, NR5A2, NRG4, NRGN, NTN4, OLR1, OPRD1, OSMR, OTOR, P3H2, PALM3, PAMR1, PAPSS2, PCDH19, PCDHB12, PCP4, PFN2, PGGHG, PHACTR1, PHLDB2, PLAAT4, PLAC8, PLCL1, PLEKHG4B, PLEKHS1, PLLP, PLPP4, PLPPR3, PLXDC2, PMEPA1, PNRC1, POF1B, PPP1R1A, PPP1R1B, PPP1R3C, PREX1, PROM1, PRTN3, PSMB8, PSMB9, PTGES, PYGL, RAB27A, RAB31, RANBP3L, RBP4, RCAN1, RDH16, RGL1, RGS16, RIMS4, RNF122, RNF222, RNF223, ROM1, S100A9, S100P, SACK1A, SASH1, SATB1, SCGB3A1, SCIN, SCN1B, SCUBE2, SDC2, SEC14L2, SECTM1, SEMA3G, SERPINA11, SERPINA3, SERPINI1, SFTPA2, SGK1, SH3TC2, SHISA2, SHISA9, SHROOM1, SLC34A2, SLC35F6, SLC47A1, SLC5A1, SLC6A14, SLC6A3, SLC7A2, SLITRK6, SLPI, SMPD3, SNAI1, SOD3, SOWAHB, SPATC1, SPINK4, SPINK5, SPTBN5, SRARP, SRGAP3, SSTR2, ST3GAL1, ST3GAL5, ST6GAL1, ST8SIA1, ST8SIA6, STAT5A, STEAP4, STOM, SULF1, SUSD2, SYBU, SYCP3, SYN1, SYT12, TBC1D2, TBC1D8, TC2N, TENM3, TFF1, TGFB2, THPO, TINAGL1, TLR6, TMC5, TMEM121, TMEM139, TMEM270, TMEM278, TMEM45B, TMEM52B, TMTC2, TNFRSF18, TNFSF10, TNFSF14, TNNC1, TP63, TPRG1, TRIM17, TRIM9, TRPM8, TSKU, TSPOAP1, TUBB2B, UBE2L6, UNC13A, UNC5C, UPK3B, VGLL1, VTCN1, VWA5A, WT1, XAGE2, XKR7, XYLT1, ZBTB16, ZIC5, ZNF488, ZNF750

Column: NIHMS2135134-supplement-supplemental_dataset_5.xlsx-Dataset_S5-Unnamed_10
Genes (20): AQP7, C3, C7, CCL2, CCL4, COL3A1, CPXM2, ECRG4, GRP, HES4, IL32, MKI67, MMP23B, MYL9, PAMR1, SFRP2, SPRY1, TMEM158, WARS1, ZNF292

Column: NIHMS2135134-supplement-supplemental_dataset_5.xlsx-Dataset_S5-Unnamed_11
Genes (20): APOE, ARHGAP6, BIRC5, BNIP3L, CCN5, CD69, COL10A1, CPXM2, DSTN, FXYD1, IL34, INHBA, ITGBL1, JCAD, PARP14, PTGDS, PTGFR, SFRP2, VEGFA, ZBTB16

Column: NIHMS2135134-supplement-supplemental_dataset_5.xlsx-Dataset_S5-Unnamed_12
Genes (20): ABI3BP, AEBP1, APOL1, ASPA, ASPN, CAPN6, CFD, COL14A1, COL8A1, CSRP2, DCN, EFEMP1, ELN, FNIP1, HLA-DQA1, STEAP4, TK1, TPI1, WNT2, ZBTB16

Column: NIHMS2135134-supplement-supplemental_dataset_5.xlsx-Dataset_S5-Unnamed_13
Genes (20): ADAMTSL1, ATOH8, CA9, COL14A1, COMP, CTSS, CYP7B1, FN1, GPC3, HLA-DQB1, HSP90AA1, ITGBL1, PRC1, SCARA5, SLIT3, SPNS2, SRPX, THBS2, THBS4, TINAGL1

Column: NIHMS2135134-supplement-supplemental_dataset_5.xlsx-Dataset_S5-Unnamed_14
Genes (19): ADAM12, ADH1B, ATP1A2, CCN5, COL11A1, COL8A1, CPXM2, DCN, DLK1, ENO2, F10, FBLN5, HSPB6, NKD2, PPP1R14A, PSME2, TM4SF1, TOP2A, WSB1

Column: NIHMS2135134-supplement-supplemental_dataset_5.xlsx-Dataset_S5-Unnamed_15
Genes (19): ADAMTS1, ATP8B4, CCL19, CCL4L2, CD24, CILP2, CLSTN2, COL12A1, COLEC12, DPP4, ERO1A, IL6, OLFM2, OLFML2B, PER1, PLTP, PTGFR, TNXB, TUBA1B

Column: NIHMS2135134-supplement-supplemental_dataset_5.xlsx-Dataset_S5-Unnamed_16
Genes (18): ABCC9, BMP5, COL6A3, COL8A1, CRYAB, CXCL10, ELN, FBLN5, HNRNPH1, IDO1, IGF1, INHBA, P4HA3, PCLAF, PTPRC, RFLNB, TAC1, WNT2

Column: NIHMS2135134-supplement-supplemental_dataset_5.xlsx-Dataset_S5-Unnamed_17
Genes (18): ACTG2, ADAMTSL1, AHI1, C1QTNF7, CCDC80, CDKN3, DCN, DUSP2, EMILIN1, EPSTI1, GAS1, GGT5, LDHA, LRRC17, LUM, OGN, PLPP4, TCF7L2

Column: NIHMS2135134-supplement-supplemental_dataset_5.xlsx-Dataset_S5-Unnamed_18
Genes (19): ADGRL3, CLU, COL3A1, CREB3L1, CTSK, CXCL14, DTYMK, ELL2, FAM241A, GGT5, GMFG, KRT19, PLA2G2A, PLEKHH2, PLN, PRICKLE1, SLC16A3, STAT1, VCAN

Column: NIHMS2135134-supplement-supplemental_dataset_5.xlsx-Dataset_S5-Unnamed_19
Genes (20): CA3, CCNL1, CHRDL1, CORO1A, CYGB, EGFLAM, FBN1, GALNT12, GBP1, GJB2, MFAP4, NUSAP1, OMD, PKM, SDC1, SFRP2, SOD3, SSTR2, THY1, TXNIP

Column: NIHMS2135134-supplement-supplemental_dataset_5.xlsx-Dataset_S5-Unnamed_20
Genes (18): ABI3BP, ANLN, BHMT2, CAB39L, CCDC85B, CCL8, COL11A1, COL5A2, CYGB, EZR, HTRA3, LHFPL6, LOXL1, MFAP5, PLXDC1, RBP5, S100A4, SLC25A37

Column: NIHMS2135134-supplement-supplemental_dataset_5.xlsx-Dataset_S5-Unnamed_21
Genes (19): AEBP1, ARHGAP15, CADM3, CILP, CSRP1, CXCL11, FBLN1, FGF7, FUS, GALNT15, GAS7, LAPTM5, MAD2L1, MATN3, MIF, RUNX1T1, SH3BP5, TMEM204, VCAM1

Column: NIHMS2135134-supplement-supplemental_dataset_5.xlsx-Dataset_S5-Unnamed_22
Genes (20): CCDC69, CCDC80, CCL8, CCNB1, CD44, COL12A1, CTHRC1, FMO2, LBH, LRRC15, NEXN, NR2F1, PI16, POLR2J3, RSPO3, SEPTIN11, SLC2A1, SPARC, TNFAIP3, TYMP

Column: NIHMS2135134-supplement-supplemental_dataset_5.xlsx-Dataset_S5-Unnamed_23
Genes (17): ADGRF5, ASPN, C3, CD14, COL1A1, COMP, CXCL3, CYP1B1, FBLN5, IGF2, MGST1, NR4A1, PLAC9, THBS2, TPX2, VEGFA, WFDC1

Column: NIHMS2135134-supplement-supplemental_dataset_5.xlsx-Dataset_S5-Unnamed_24
Genes (18): AREG, CCN5, CD34, COLEC12, EGLN3, FBLN5, FHL2, GPC3, IGF2, ISLR, MYLK, NBL1, PLAGL1, PODN, PSMB9, RARRES2, RRM2, TNFAIP6

Column: NIHMS2135134-supplement-supplemental_dataset_5.xlsx-Dataset_S5-Unnamed_25
Genes (19): ACTG1, CD36, CHRDL1, CRABP1, CXCL12, DPP4, FAM13C, FIBIN, ID4, NR4A2, P3H1, PBK, PDGFD, PTP4A3, PTX3, RARRES1, RSAD2, SLC5A3, SULF1

Column: NIHMS2135134-supplement-supplemental_dataset_5.xlsx-Dataset_S5-Unnamed_26
Genes (19): ATP13A3, CCL2, CDH6, CILP, COL11A1, COL5A1, GADD45G, GGT5, LSP1, P4HA3, REL, RERG, SH3BGRL3, SORBS2, SRPX, TMEM119, TMEM45A, TUBB, UBE2L6

Column: NIHMS2135134-supplement-supplemental_dataset_5.xlsx-Dataset_S5-Unnamed_27
Genes (18): BTG1, CCDC80, CCNB2, CDHR3, CXCL3, ENO1, INAFM1, ITGBL1, KERA, LMOD1, LY6E, METTL26, PRDM6, S100A10, SEPTIN11, SNAI1, TLE2, VMP1

Column: NIHMS2135134-supplement-supplemental_dataset_5.xlsx-Dataset_S5-Unnamed_28
Genes (18): CCL11, CDHR4, CILP, COL10A1, CRABP2, GPX3, ID4, INSIG2, LSP1, MDK, MXRA5, NBL1, PHLDA2, PTGIS, RORA, TPM3, UBE2T, ZEB2

Column: NIHMS2135134-supplement-supplemental_dataset_5.xlsx-Dataset_S5-Unnamed_29
Genes (18): ASPM, CAPN6, CCL2, CCL3, CHRDL1, CRIP1, CXCL9, GJB2, GRP, MME, NINJ1, OLFML2B, PRICKLE1, PRNP, SELENOP, SPON1, TINAGL1, TSPYL2

Column: NIHMS2135134-supplement-supplemental_dataset_5.xlsx-Dataset_S5-Unnamed_30
Genes (16): ANKRD29, ARIH1, C1S, CACYBP, CDH11, CIDEC, COMP, FBLN2, H2AZ2, IFIH1, IL6, NET1, OGN, P4HA1, PDGFRL, SULF1

Column: NIHMS2135134-supplement-supplemental_dataset_5.xlsx-Dataset_S5-Unnamed_31
Genes (16): ABCA8, C11orf96, CD40, CENPE, CLEC3B, DPT, FNDC1, GALNT12, HSPA1B, KRT18, NABP1, P4HA2, PTGS2, RARRES2, THBS2, TNXB

Column: NIHMS2135134-supplement-supplemental_dataset_5.xlsx-Dataset_S5-Unnamed_32
Genes (17): ABI3BP, CENPW, CNN1, COL21A1, COL6A3, COX6C, ELN, FCGRT, ITM2A, KCNJ8, NR2F1, P4HB, RBM39, RPL8, SEMA3D, SOD2, TPM2

Column: NIHMS2135134-supplement-supplemental_dataset_5.xlsx-Dataset_S5-Unnamed_33
Genes (16): COTL1, COX4I2, DPT, ERO1A, F10, FBLN2, FGF7, GALNT15, JAG1, LDB2, LOXL1, MXRA7, OGN, TIMP1, TIMP3, UBE2C

Column: NIHMS2135134-supplement-supplemental_dataset_5.xlsx-Dataset_S5-Unnamed_34
Genes (17): ALDH1A1, C11orf96, CEBPA, CLK1, CNN1, CTSG, CTSH, GALNT1, IGF1, KNL1, MMP23B, NOX4, PCOLCE2, PLOD2, RSPO3, SERPINE1, SPHK1

Column: NIHMS2135134-supplement-supplemental_dataset_5.xlsx-Dataset_S5-Unnamed_35
Genes (16): CCDC102B, CPXM1, CYP21A2, HMGB3, HSPD1, IGF2, KDM6B, KLF4, MARCKSL1, MFAP2, MIF, MUCL1, NFE2L3, PDGFA, PLPP3, ZFHX4

Column: NIHMS2135134-supplement-supplemental_dataset_5.xlsx-Dataset_S5-Unnamed_36
Genes (16): A2M, ATP1B3, BIRC3, CYP3A5, DPT, EPS8, EPYC, FAM133B, FIBIN, HTRA1, KIF20B, PHACTR2, PID1, PKM, PODN, TGFBI

Column: NIHMS2135134-supplement-supplemental_dataset_5.xlsx-Dataset_S5-Unnamed_37
Genes (15): CHRDL1, CREM, CRIP2, CTSB, CYP4B1, DCHS1, EGR1, FAP, FBLN5, HMGB1, P4HA3, PGAM1, PLAGL1, PRKAR2B, RARRES1

Column: NIHMS2135134-supplement-supplemental_dataset_5.xlsx-Dataset_S5-Unnamed_38
Genes (15): ARID1B, C1S, CCN2, CCND1, CDCP1, CILP, COXFA4L2, CYP4F12, DNM3, GXYLT2, HMMR, MAP1B, RGMA, TNFRSF12A, UBD

Column: NIHMS2135134-supplement-supplemental_dataset_5.xlsx-Dataset_S5-Unnamed_39
Genes (15): ADD3, CAV1, CILP2, CKAP2, COL14A1, COL6A6, CYP4X1, DNAJB1, ISG20, LRRC15, PRDM6, THBS1, TSC22D3, TXNIP, VKORC1

Column: NIHMS2135134-supplement-supplemental_dataset_5.xlsx-Dataset_S5-Unnamed_40
Genes (15): CEP55, COL15A1, CPZ, CYBA, DACT2, HNRNPU, ISG15, MFAP2, MT1F, NTRK2, P3H4, PFKP, PLAU, PTGDS, ZFP36L2

Column: NIHMS2135134-supplement-supplemental_dataset_5.xlsx-Dataset_S5-Unnamed_41
Genes (15): ABCA6, C1S, CA12, CAVIN2, CCDC80, CLEC11A, DGAT2, DLGAP5, FLRT2, HNRNPH1, MAP3K7CL, PDGFRL, PLOD2, SCARA5, SQSTM1

Column: NIHMS2135134-supplement-supplemental_dataset_5.xlsx-Dataset_S5-Unnamed_42
Genes (14): AHSA1, CCL11, DGKB, FNDC1, FXYD1, GTSE1, IFIT3, MYC, NABP1, NEGR1, RAB31, SFRP1, SNCG, SPINK1

Column: NIHMS2135134-supplement-supplemental_dataset_5.xlsx-Dataset_S5-Unnamed_43
Genes (14): ABI3BP, BMPER, BNIP3, CAPN6, CDC20, DNASE1L3, DUSP1, GBP4, ISG20, NKTR, PTGES, RCAN2, SULF2, TNC

Column: NIHMS2135134-supplement-supplemental_dataset_5.xlsx-Dataset_S5-Unnamed_44
Genes (12): ADAM12, CENPM, CIB1, DCX, DPY19L2, GOLM1, NOTCH3, PDGFRL, PLAU, RPL10, SLC38A2, TFPI

Column: NIHMS2135134-supplement-supplemental_dataset_5.xlsx-Dataset_S5-Unnamed_45
Genes (14): CDK1, CFH, COL18A1, CTSB, CXCL12, DAB2, EBF2, FTH1, IL4I1, ITGA5, PFN1, SELENOK, TAC1, TMEM176A

Column: NIHMS2135134-supplement-supplemental_dataset_5.xlsx-Dataset_S5-Unnamed_46
Genes (14): ABCA6, AGT, EBF3, FGF7, GBE1, HLA-C, HTRA3, ID4, PTGS2, RCN3, SAT1, SMC2, TAP1, YPEL5

Column: NIHMS2135134-supplement-supplemental_dataset_5.xlsx-Dataset_S5-Unnamed_47
Genes (14): ANTXR1, C1R, DIAPH3, DIO2, ECM2, HNRNPA2B1, IRF1, PDGFD, PPP1R12B, RPL13, SEMA3D, TMSB4X, TNFAIP3, TPM4

Column: NIHMS2135134-supplement-supplemental_dataset_5.xlsx-Dataset_S5-Unnamed_48
Genes (14): ANGPT2, C1QTNF1, EMP1, ESAM, GFPT2, GRP, JPT1, PDPN, RARRES1, RPL18, SH3BGRL3, TAPBP, TNN, TNNT3

Column: NIHMS2135134-supplement-supplemental_dataset_5.xlsx-Dataset_S5-Unnamed_49
Genes (14): CLSTN3, COL6A3, CTSK, DEPP1, DPT, F10, GGH, IGFBP4, KLK1, LOX, MFGE8, MKNK2, PLP2, ZNF331

Column: NIHMS2135134-supplement-supplemental_dataset_5.xlsx-Dataset_S5-Unnamed_50
Genes (14): ACTN4, AK4, CD83, FAM162B, FOXM1, ICAM1, ISG15, KCNK2, MDK, MGP, NFIA, NOX4, PRP4K, SLX9

Column: NIHMS2135134-supplement-supplemental_dataset_5.xlsx-Dataset_S5-Unnamed_51
Genes (13): BIRC3, CFH, FAM180B, IFI35, KERA, MEF2C, MMP2, NCAPG, NTM, RNF187, SGIP1, TCF4, ZFHX4

Column: NIHMS2135134-supplement-supplemental_dataset_5.xlsx-Dataset_S5-Unnamed_52
Genes (14): APOL2, ARID5B, AVPR1A, CENPK, COL11A1, COX5A, DARS1, FBLN5, GXYLT2, PLAUR, PTGIS, RNPS1, SPOCK1, WSB1

Column: NIHMS2135134-supplement-supplemental_dataset_5.xlsx-Dataset_S5-Unnamed_53
Genes (14): CHORDC1, CHRDL1, EPYC, FHL5, IGFBP3, ISLR, LGALS9, MAP3K20, PALLD, SOCS3, STMN2, SUB1, ZBTB20, ZWINT

Column: NIHMS2135134-supplement-supplemental_dataset_5.xlsx-Dataset_S5-Unnamed_54
Genes (14): FBLN1, FNDC5, HSPA1A, KIF23, LPP, LSP1, LUM, MX1, NGFR, PABPC1, PPIC, SYNDIG1, TPM1, VDAC1

Column: NIHMS2135134-supplement-supplemental_dataset_5.xlsx-Dataset_S5-Unnamed_55
Genes (14): ADH1B, BGN, COL5A1, FRMPD1, FSTL1, H3-3A, ISLR, LGALS1, LGALS3, MXRA5, NUDT4, RANBP1, RNF19B, SKIL

Column: NIHMS2135134-supplement-supplemental_dataset_5.xlsx-Dataset_S5-Unnamed_56
Genes (14): CAPN6, CERCAM, COL10A1, DCHS1, FABP5, FZD4, LOX, LRP1, NDRG2, PCNA, SFRP4, SOD2, TNFAIP6, TSC22D1

Column: NIHMS2135134-supplement-supplemental_dataset_5.xlsx-Dataset_S5-Unnamed_57
Genes (14): ADH1B, COPZ2, EFHD1, FTL, G0S2, GPNMB, ISYNA1, MMP16, QPCT, RND3, RPLP2, S100A11, SLAMF8, TMEM106C

Column: NIHMS2135134-supplement-supplemental_dataset_5.xlsx-Dataset_S5-Unnamed_58
Genes (14): BRI3, COL14A1, CTSK, DNM3, EWSR1, FILIP1L, GDF10, NRARP, NUF2, OMD, PALLD, RARRES2, RPS29, SVEP1

Column: NIHMS2135134-supplement-supplemental_dataset_5.xlsx-Dataset_S5-Unnamed_59
Genes (14): ALDOA, ATP5F1E, CAV2, CDCA3, DPT, FMO2, GAS1, GHR, HSPA8, HTRA1, PLAAT4, PLXDC2, SOD2, STC2

Column: NIHMS2135134-supplement-supplemental_dataset_5.xlsx-Dataset_S5-Unnamed_60
Genes (14): ANKRD28, ARLN, COL6A1, COL6A6, FOS, GPD1, IFIT1, PODN, PTK2, PTX3, RPS20, RPS8, SHCBP1, TPI1

Column: NIHMS2135134-supplement-supplemental_dataset_5.xlsx-Dataset_S5-Unnamed_61
Genes (14): APOC1, ARHGDIB, CAVIN3, CPZ, DEPDC1, EMP3, FLNC, HBA1, ITGA11, NREP, PFKFB3, TCIM, TGFBR3, XAF1

Column: NIHMS2135134-supplement-supplemental_dataset_5.xlsx-Dataset_S5-Unnamed_62
Genes (14): BEND5, BTG1, CD151, DPYSL3, EGR2, ELN, HBA2, HILPDA, IL18BP, NUCKS1, RPL27A, SLC2A3, SNCAIP, SPON1

Column: NIHMS2135134-supplement-supplemental_dataset_5.xlsx-Dataset_S5-Unnamed_63
Genes (14): CHPF, CST1, FLRT2, FOSB, G0S2, HBB, MYH9, OAS1, PIMREG, PLTP, PTMA, RPL18A, RPS29, TBX2

Column: NIHMS2135134-supplement-supplemental_dataset_5.xlsx-Dataset_S5-Unnamed_64
Genes (14): ANTXR1, BST2, CASQ2, CKB, CNTN3, DHFR, HBD, MAFB, MCL1, NPR3, P4HB, RPS26, S100A16, TNNT3

Column: NIHMS2135134-supplement-supplemental_dataset_5.xlsx-Dataset_S5-Unnamed_65
Genes (13): CD74, CKS1B, COMP, EIF4EBP1, GJB2, HIGD1B, LMOD1, MARCKS, PCDH18, PDGFRA, PMP22, SFPQ, SYNM

Column: NIHMS2135134-supplement-supplemental_dataset_5.xlsx-Dataset_S5-Unnamed_66
Genes (13): CD177, CIRBP, COLEC12, CTSB, HRCT1, IGFBP7, LGALS1, PHLDB1, POSTN, PPP1R12A, RNASEH2A, RPS5, SOD2

Column: NIHMS2135134-supplement-supplemental_dataset_5.xlsx-Dataset_S5-Unnamed_67
Genes (12): EMILIN1, IL33, LPAR1, MFAP4, MMP14, MRGPRF, MYBL2, NOVA1, PGF, S100A10, TAF1D, TMEM176B

Column: NIHMS2135134-supplement-supplemental_dataset_5.xlsx-Dataset_S5-Unnamed_68
Genes (13): BNIP3, DYNLT1, FADS3, FAM20A, ITGBL1, KANK3, LAMP5, LSP1, NAMPT, PROCR, SGO2, SH3BGRL3, SOX4

Column: NIHMS2135134-supplement-supplemental_dataset_5.xlsx-Dataset_S5-Unnamed_69
Genes (13): CD59, F13A1, GPM6B, KCNA2, NEGR1, PLOD2, PRR11, SERPINH1, SLC38A5, TIMP2, TMEM176B, VAMP5, ZFHX3

Column: NIHMS2135134-supplement-supplemental_dataset_5.xlsx-Dataset_S5-Unnamed_70
Genes (13): ADAMTS4, BNC2, CEBPB, CKAP2L, DIO2, IFI6, KCNAB1, LMCD1, PLA2G2A, RPL11, SLC40A1, TNFAIP2, YBX3

Column: NIHMS2135134-supplement-supplemental_dataset_5.xlsx-Dataset_S5-Unnamed_71
Genes (13): ANP32E, BMPER, CMPK2, CSGALNACT1, GDF10, KLF2, PCDH7, PTMA, S100A10, SCARA5, SMIM3, UAP1, ZNF207

Column: NIHMS2135134-supplement-supplemental_dataset_5.xlsx-Dataset_S5-Unnamed_72
Genes (12): HAPLN3, KRT222, NFKBIZ, NR2F2, NRP2, PDGFRA, PHF19, RPS3, S100A13, S100A16, TRNP1, UST

Column: NIHMS2135134-supplement-supplemental_dataset_5.xlsx-Dataset_S5-Unnamed_73
Genes (13): ABCA6, C7, CD99, CYP7B1, FHAD1, FOXP2, LIFR, MAP1B, MELK, MFAP5, RARRES2, SRRM2, ZFP36L2

Column: NIHMS2135134-supplement-supplemental_dataset_5.xlsx-Dataset_S5-Unnamed_74
Genes (12): ADM, CCNA2, CPXM1, CXCL12, DDIT4, EPAS1, GBP5, LMO3, LRP1, MMP2, OGN, RASL11A

Column: NIHMS2135134-supplement-supplemental_dataset_5.xlsx-Dataset_S5-Unnamed_75
Genes (13): BAG3, CALU, GALNT16, GJA4, GREM1, HTRA3, LIPG, LOXL2, LRAT, LUM, SAC3D1, SERPINF1, SOCS1

Column: NIHMS2135134-supplement-supplemental_dataset_5.xlsx-Dataset_S5-Unnamed_76
Genes (13): AOC3, CALHM6, CERCAM, COL8A2, DDX5, DIO2, FABP4, JAM2, LAMA2, LRP1B, MXD3, SCG5, SORCS2

Column: NIHMS2135134-supplement-supplemental_dataset_5.xlsx-Dataset_S5-Unnamed_77
Genes (13): AOC3, ARL4C, CD34, COL5A2, ENTPD1, EPHX1, EVA1A, FGF7, FXYD5, JAM2, LMNB1, MLXIPL, NR4A3

Column: NIHMS2135134-supplement-supplemental_dataset_5.xlsx-Dataset_S5-Unnamed_78
Genes (12): ABCA9, ATF5, CXCL11, GJA4, LHFPL2, LRRN4CL, MXRA5, NEGR1, SKA1, SYNE2, TAMALIN, TNNT3

Column: NIHMS2135134-supplement-supplemental_dataset_5.xlsx-Dataset_S5-Unnamed_79
Genes (13): ALDH1A1, CCN5, COL6A3, CTHRC1, ESAM, KDELR3, KIF20A, LRRC17, N4BP2L2, NOVA1, NRN1, OLFML2B, RPL15

Column: NIHMS2135134-supplement-supplemental_dataset_5.xlsx-Dataset_S5-Unnamed_80
Genes (12): BEND6, DUT, FXYD1, HPSE2, IFRD1, MZT2B, NPR1, PRELID1, SELENOM, SPHK1, TMEM176A, WTIP

Column: NIHMS2135134-supplement-supplemental_dataset_5.xlsx-Dataset_S5-Unnamed_81
Genes (13): ADH1C, CCDC80, CST1, FGL2, GSN, HRH2, IER5, ITGA7, KCNK2, KIF11, MATN3, NPY1R, TMEM91

Column: NIHMS2135134-supplement-supplemental_dataset_5.xlsx-Dataset_S5-Unnamed_82
Genes (13): ANKH, AURKB, FLNA, GREM1, GRIA3, GSTM5, IFI44L, MOXD1, NNMT, NTN1, PARM1, PLPP3, PNISR

Column: NIHMS2135134-supplement-supplemental_dataset_5.xlsx-Dataset_S5-Unnamed_83
Genes (13): ABCA10, CHD1, CLEC2B, FAM107B, FAT4, JUNB, KDELR2, KERA, NTN4, RUNX2, SPRY1, SULF1, TACC3

Column: NIHMS2135134-supplement-supplemental_dataset_5.xlsx-Dataset_S5-Unnamed_84
Genes (13): COL11A1, CST3, DPYSL3, FNDC1, GAS7, ISYNA1, KIF14, KRT18, MXRA8, NUFIP2, PCOLCE2, PDPN, RPS6

Column: NIHMS2135134-supplement-supplemental_dataset_5.xlsx-Dataset_S5-Unnamed_85
Genes (13): AFF4, CTSK, GPRC5C, HSD11B1, KIF2C, LAPTM4B, PGM5, PLPP4, PRSS23, RPL31, RPS20, SCARA5, STMN2

Column: NIHMS2135134-supplement-supplemental_dataset_5.xlsx-Dataset_S5-Unnamed_86
Genes (13): ACP5, EMP1, IFITM2, IGFL2, KDM6B, P4HB, PDLIM4, PGK1, PID1, SYNDIG1, TRIM22, TROAP, UBA2

Column: NIHMS2135134-supplement-supplemental_dataset_5.xlsx-Dataset_S5-Unnamed_87
Genes (13): ANK2, BHLHE41, CEMIP, CENPU, CYCS, EFEMP2, FAP, HLA-B, LAPTM4A, PLIN1, RPSA, TMEM176B, TNFAIP3

Column: NIHMS2135134-supplement-supplemental_dataset_5.xlsx-Dataset_S5-Unnamed_88
Genes (13): ADD3, ELMO1, IKBIP, IL15RA, ITM2C, KIAA1217, NIBAN1, PI16, PLIN4, PSMB9, RPS7, SEC61G, SF1

Column: NIHMS2135134-supplement-supplemental_dataset_5.xlsx-Dataset_S5-Unnamed_89
Genes (12): ABI3BP, CCDC3, CD74, LRRC2, NFIA, PDLIM3, PPARG, PPFIBP1, PTK7, RPL28, SPON2, TMPO

Column: NIHMS2135134-supplement-supplemental_dataset_5.xlsx-Dataset_S5-Unnamed_90
Genes (12): CENPH, CXCL3, ENPP2, FBXO32, FHL1, FHL5, ISLR, PMP22, PPFIBP1, PPP1R1A, SOX4, UNC5B

Column: NIHMS2135134-supplement-supplemental_dataset_5.xlsx-Dataset_S5-Unnamed_91
Genes (12): ADH1B, ALDH1A1, ALPL, AOX1, BUB1B, CDKN1A, DPCD, LMO7, NOP53, PRG2, ROCK1, TMEM176B

Column: NIHMS2135134-supplement-supplemental_dataset_5.xlsx-Dataset_S5-Unnamed_92
Genes (13): CDH6, CLCN4, CNN2, COL10A1, CYBRD1, DDX3X, NFIL3, OLFML3, PTTG1IP, PXDNL, RACGAP1, RPL29, VCAN

Column: NIHMS2135134-supplement-supplemental_dataset_5.xlsx-Dataset_S5-Unnamed_93
Genes (13): ANXA1, CST3, GPX3, HILPDA, HS3ST3A1, IGFBP7, MAGED2, MYDGF, REEP1, REL, RRM1, SNED1, SPATS2L

Column: NIHMS2135134-supplement-supplemental_dataset_5.xlsx-Dataset_S5-Unnamed_94
Genes (13): ACTN1, ARGLU1, CCNI, CDH11, GUCY1A1, LGALS3, MRC2, PLK1, RET, TAGLN, TCTN3, TMEM176B, USP18

Column: NIHMS2135134-supplement-supplemental_dataset_5.xlsx-Dataset_S5-Unnamed_95
Genes (12): ABCA9, BOC, BUB1, CST2, JUND, KIAA0040, NCOA7, OASL, RACK1, RAI14, S1PR1, XG

Column: NIHMS2135134-supplement-supplemental_dataset_5.xlsx-Dataset_S5-Unnamed_96
Genes (13): CD99, CRABP2, DNAJA4, DRAM1, EGR1, FBN1, IP6K2, KDELR2, MMP2, RAN, SCARA5, SIRPA, TBC1D1

Column: NIHMS2135134-supplement-supplemental_dataset_5.xlsx-Dataset_S5-Unnamed_97
Genes (13): ADH1B, CD34, CENPA, COL6A3, FIBIN, FILIP1, GXYLT2, HAS2, JUN, OAF, PLOD1, RPS27A, SCARF1

Column: NIHMS2135134-supplement-supplemental_dataset_5.xlsx-Dataset_S5-Unnamed_98
Genes (13): B2M, BTG1, FGL2, GPX8, IFITM1, MRGPRF, OMD, SCN4A, SGO1, STING1, THBS2, TMEM98, TSHZ2

Column: NIHMS2135134-supplement-supplemental_dataset_5.xlsx-Dataset_S5-Unnamed_99
Genes (13): CENPN, FCGRT, GABRB2, INTS6, NCKAP5, OAZ2, PODNL1, POSTN, RHOJ, RPS18, SAMD9L, SCN4B, SLC16A3

Column: NIHMS2135134-supplement-supplemental_dataset_5.xlsx-Dataset_S5-Unnamed_100
Genes (13): CALD1, CAVIN2, COL3A1, IL6ST, ITGB5, MMP13, PCSK5, PPP1R14B, SFRP1, SON, SPC25, SPHK1, VCAN

Column: NIHMS2135134-supplement-supplemental_dataset_5.xlsx-Dataset_S5-Unnamed_101
Genes (13): ARL4C, ATAD2, CCL8, GAS1, MFAP4, OAS2, PARM1, PDLIM3, SEC14L5, SLC1A7, SSR3, TAGLN, TGFBR2

Column: NIHMS2135134-supplement-supplemental_dataset_5.xlsx-Dataset_S5-Unnamed_102
Genes (12): ABL2, COL16A1, CPXM1, CST3, KLHL23, MEDAG, PTX3, RARRES2, RPL12, RPLP0, SEMA6C, TRIP13

Column: NIHMS2135134-supplement-supplemental_dataset_5.xlsx-Dataset_S5-Unnamed_103
Genes (12): ARPC1A, BDKRB1, C1S, CNN2, LUC7L3, MYDGF, OSR1, PAPLN, PYCR1, RAMP2, SERINC4, TUBA1C
